Paper: PMC9297641 (part 32 of 92)
Source: Rummagene, which extracts columns of genes from supplementary tables. Genes are given as human symbols even where the study used another organism, and not in the table's order.

Column: 12920_2022_1306_MOESM3_ESM.xlsx-GO_gene_sets_used_in_the_GSEA-Unnamed_78
Caption: Additional file 3. GO and KEGG gene sets used in the GSEA
Genes (1643): VGF, MRRF, USH2A, MOV10, RSPO2, RIOK3, AKR1C3, MTG1, SLC35D1, GLG1, BCOR, MYC, ELOVL5, HELB, KRT10, DNASE1, DAB2, GATA2, SNAI3, RELA, PPIB, RBM20, EBP, METTL5, ALB, BSG, KIF11, VPS28, JUP, PDZK1, NLRP1, KIF3C, G6PD, TERF2IP, PDK1, PSMF1, SPINK6, NAP1L4, CCND2, WDR73, IFITM1, EDN1, SCD, DLST, TCF7L2, IFT88, ZP3, ATP11B, FLNA, MCTP2, HAGH, SLC5A5, PPARG, COQ7, C1QA, PDE4B, CAMP, YEATS2, MEFV, DUSP7, RGN, MRPS24, DPP9, LRP3, DDB1, QDPR, HIF1A, CNOT1, IL10, RCHY1, ACSL5, ATP8B4, EFTUD2, ERC1, SEMA3E, REST, GNB1, EFNA5, ETV6, PACS2, KIF20A, POLH, RUFY3, FKBP1A, IQGAP1, SFPQ, BCL11B, SERPINE1, PSMC2, GCM2, EXOSC3, ZFR, PPT2, STX8, UTRN, PGAP1, DBNL, APOL6, CFLAR, EEF2K, PIGL, NR3C1, MAD2L1, CCL5, RAD54L, ATP6V1F, LIN7C, DHCR24, BMP6, CDT1, ADAMTSL2, DLL1, ABHD5, KIF13A, FYN, FBXW8, IFT57, EXOSC4, PFN2, MAPK3, ZMAT2, PASK, GRIA3, TSC1, HCN1, RAB38, EXOC8, NFKBIZ, ACP1, KCNIP3, OFD1, PLTP, PSMB2, GCH1, OGFOD2, POLR2C, NLGN1, TARBP2, EDN2, IDE, ACSL1, VAC14, CHST11, CYP8B1, DUOX1, MICAL2, ALG13, STXBP1, FZD2, NDUFS3, ANKZF1, LEPR, PIAS1, EREG, TRNT1, PDE1B, UBQLN1, OTUD6B, PTPN22, RARB, DNAJC5, PSMD1, RAB11B, FLI1, ECT2, UNG, PGAM4, HBD, IL4, FAM111A, SMS, MTFMT, GDF5, NPHP3, FGF9, MAPT, FYCO1, IGF1R, ACTN2, ZDHHC8, HLA-A, NRXN2, DNM1L, POLA1, NUP62, MIF, PER1, P2RX5, GSK3B, MAP3K1, LIPT1, CLCN5, DRD3, IMPA2, RHBDD1, SMC3, SOCS1, BNC1, DHX38, GABRE, CD180, IL21, SCRIB, PRPF19, AQP6, LDLRAP1, AVPR1A, GAMT, NADSYN1, MRPL24, SRD5A1, PTK2B, SMARCAL1, PHGDH, ZNF354A, NEFL, PPP1R3A, APEX1, TPM2, GNPTAB, KL, PPP1R9A, JAK3, SULT1A1, TOP1, FLT3, ADA, EPS15L1, PRKCE, CDC25C, STK38L, PSMB8, GTPBP4, LIF, SKI, TRMU, STIL, VKORC1, ITGB3, NDUFA12, INS, EHMT1, NPHS2, SLC25A11, PLK4, GMNN, NELL1, GPR65, CD40LG, TUBB3, DERL1, UBB, DLAT, CLN6, GFI1, ZNF541, PABPN1, MYO1D, MN1, TFAP4, MIF4GD, FBLN1, GPKOW, P2RX3, CDK5, RNF31, VDR, BICD2, DEAF1, LCE1F, ARF6, PRDX5, SRC, VCPIP1, PTPN1, HLA-DQB1, CLIC5, SMARCB1, MAN1A1, METTL3, HUWE1, TNFRSF1B, MAN2B1, GPR55, ACE2, RB1, PRNP, FGD2, RAP1A, AKT1, GALC, COL12A1, MRPS22, ESR1, MAFB, MRPS28, SIRT2, CD80, DPH1, MLYCD, BPI, FBXW7, PLA2G4A, LYZ, RNASET2, TGDS, RPL5, POLG, MAZ, NPY1R, BRAF, SULF1, PLXND1, MCOLN1, SPTB, SLC29A3, SLC5A9, HELLS, KCNK9, RRAS, SIL1, RET, SEMA6A, PIGX, HCLS1, TKT, FGFRL1, GTF2H5, HLA-DPB1, NUFIP2, YAP1, ENO1, NUFIP1, SLC6A4, AIFM1, LLGL2, HMBS, PIAS4, RFXANK, IRGM, TAF15, DOCK6, MTDH, CDK5RAP2, ANKRD17, MAP1B, SLC6A13, DCLRE1B, NCF2, MAP2K4, SNAP23, FOXJ1, HSP90AB1, BTG2, CASP8, PPP2R5B, NLGN2, NPTXR, CPT2, CPEB3, DMXL2, TMEM67, CLTC, PRKAR2B, PDIA3, EFEMP2, ALX3, KATNAL1, DCLRE1C, APOA1, SDF4, LRRC32, CTSK, SLK, SLC25A24, ING4, UBQLN2, ARID1A, TMTC3, SMARCA2, DCC, CASQ1, EP300, KIF5A, KIAA0586, SPAST, MDM2, NDUFS1, PEX10, SVIL, ACSBG2, ERBB2, SLC35E4, MYO1E, IFIH1, ALG11, BRIP1, LRRK2, RPUSD3, NOTCH2, MECP2, LEP, KCNJ16, CNTNAP1, PSMB7, GABRD, ABCD1, B2M, BUB3, AIP, ITSN2, KRAS, NPR2, VPS11, PLN, CD1E, ARHGEF18, MPV17, SPP1, RYK, OR13C9, FGB, DLX4, SERPINF1, UNC50, WAC, NPAT, GFM1, DNAI1, ARAF, FFAR2, PEX14, GCNT1, BIN1, DNM2, TERT, GPR6, SDCBP, DHX37, HSP90AA1, SERINC5, IL12A, RDH5, PIK3R3, PMPCA, RAC1, KCNA1, APP, KCNA6, PPARA, PYCR2, TGFB1I1, HMOX1, STAG2, F7, SMAD2, DPM2, VAMP1, PPP4R1, VAMP2, GABRA4, ALPL, DDR1, UCP2, RAE1, CA2, TOP2A, GABRA6, MYO18A, KRTAP4-12, FBXO31, SPTBN1, OBSL1, TMCO1, CREBBP, ARHGEF7, ACTB, NDUFA1, PARP14, CTDP1, AKT2, ATP1A3, DACT1, EFNB1, PEX1, CDC73, GP2, RREB1, SYNJ1, FLT4, OSBPL3, CPNE7, CAMTA1, AUTS2, TCOF1, SNCA, HECTD1, NUP188, GFM2, PKP1, YTHDF2, EED, DDIT3, RIPK4, GABRG2, STAC, OR2T1, CYP2W1, CMKLR2, TAP1, PHB1, WNT7A, NUP214, CACNA2D2, KLF4, GDNF, CEP57, KCNS1, HAAO, SUPT6H, CD177, PDE3B, IDS, SCYL1, SCN7A, GBP1, ANXA7, SLC25A1, AXL, PRMT1, BIRC2, VBP1, GSTP1, KIF5B, RIPK2, ZNF580, BTC, SLC39A7, MASP1, LMOD1, MEF2C, SYT5, CNTNAP2, REN, MGST2, HSPB1, TULP3, PDGFD, PPM1D, FLNB, RHOBTB2, HSF1, ASAH1, ADAMTS1, CALM2, ARHGAP9, SHH, CCT6A, PSMC3IP, MSH3, MED12, KCNJ2, POFUT2, SERGEF, CHD2, GABRA2, ERRFI1, ACTG2, RPS3, MTAP, PPP2R1B, SLC7A3, INPPL1, PPP1R15A, RPS17, CALM3, SLC15A3, SF3B4, PACS1, ALDOC, MAP2K6, IKBKB, SIN3B, TARDBP, PYCR1, NTNG1, ADIPOR1, FBXW2, CACNA1A, GATA1, PAWR, ANG, INPP5E, NTRK2, BTRC, DNAJC6, GPSM1, KLRB1, MTHFR, CLEC7A, NEDD4L, ESAM, KIT, CNOT2, RPS15A, GBA1, SMOC1, SYMPK, NTRK1, ERCC5, IFT20, LDLR, ZBTB7A, DEFB103A, EIF2B2, FKRP, TRIM36, RPS9, HEATR5B, CDC42, PEX7, MDFIC, NEUROD2, FUT5, UPF3A, PTPN2, WNT3, HOXD13, NAGA, CTTN, SGSH, FANCC, KRT6A, ZNF513, XYLT2, NFE2L2, TRPC5, PLA2G2A, TGFBR2, RCC2, ATP1A1, SLC12A6, ZFP36L1, PRDM5, CAPZB, AACS, EIF4ENIF1, SSR4, SMARCA4, SMAD3, CDKN2A, MRPL12, SLC1A5, DSP, FOXI1, TERF2, CLCF1, STK11, CTBP2, INVS, DHX8, KCNAB1, SLC2A1, WNT11, NXN, PTPN11, FANCG, SOCS5, MCEE, B4GALT6, SPOP, IMPA1, GJB3, PSMD12, PRKAR1A, CYP11B2, VPS4B, PTCH2, CDC25B, CDKL5, MAPRE1, PI15, PSMD13, CNOT3, PTAFR, PTK7, ACOX3, APOC4, UPP1, PROKR2, DYNC2H1, TCN2, COMT, MESP2, PIK3CD, B4GALT5, COG5, RFC2, PLXNA3, GPC2, USP25, SETBP1, IFT140, DGAT2, TBC1D14, IMPG2, UQCRFS1, INSR, ARRB1, DCPS, FANCD2, NANOS1, EPB41L4B, APOBEC3F, NUP153, F8A1, KCNN4, PEX5, GGCX, MSH2, EIF2AK2, EPGN, RPL26, ID2, SCARB2, RAB3A, FOSB, CD59, POMT2, DYNC1LI1, YY1, SMURF1, PRKCZ, DVL3, SLC27A1, VEZT, BOK, CXCL1, FAM3B, IFNG, UGP2, OMD, CHMP1B, CAV1, NR2F2, TBCE, PLCG2, MGAT5, RDH16, RBMX, SPHK1, NTHL1, RACGAP1, ATP13A2, TXN, BCAR3, OR6B3, RANBP3L, OR4C12, PEX12, BAK1, SLC2A4, CLIC4, L1CAM, SULT1A2, PKD2, F8, SOD1, STXBP2, PRX, FASN, JAK1, PINK1, SMARCD3, CDH1, CLEC3B, MRPS25, SLC9A7, HBA1, RAD51C, CAPN3, CPSF3, SLC9A1, ACAD9, CYP26C1, VCP, COPS7B, DPYSL3, SHMT2, SATB2, ERBB4, PSMD6, FCER1G, VCL, MRPL37, GABRA5, FBF1, RGR, SHANK3, CTNNB1, HLA-DRB1, EIF2S3, RAB30, DEFB1, CCNF, COQ2, STX1A, MARK4, DYNC1H1, TM7SF3, ITK, FABP4, PDHA1, SKIC2, NTF3, KLRC1, NEK8, MAP3K7, WAS, FAH, RABGAP1L, HCFC1, RBBP8, GREM1, ATP6V1E1, PLAU, PIGQ, ROM1, TBXAS1, EXT2, GOT1, PAQR8, WDR4, ITGB2, SLC12A2, ICAM1, DUSP2, MFSD8, CEP55, BCHE, PTN, PPP2R3C, GNAS, MMP2, RPL28, PHF23, SEPHS1, PSMD4, KRTAP13-3, CPS1, RIF1, PPP1R14A, GPHN, TSSK4, SMO, PRKCA, FCGR2B, PSMB4, GEMIN5, PLCL1, KIF7, JAM3, SLC39A10, OR4F3, METTL1, FBXW11, CCNB1IP1, HSBP1, OR10J1, LANCL2, P2RX2, FPR1, TRPV4, STAMBP, DNM3, TBX3, CHMP4C, APOA2, TNNT2, ARFGEF2, SIRT1, KPNA3, RYR3, ATF4, ITGAV, JUN, TTC19, APCS, BST1, PRKG1, ACOT1, EPB41L5, FCN1, AKAP9, IL4R, ATP6V1B2, MORC2, KLK2, PUS1, P2RY12, LBR, CRAT, POLE, CTSZ, RPL38, SOCS7, IRS2, HSPA1A, MAG, HDAC4, TRIB2, KIF5C, SLC6A9, UQCRC2, ITGA2, NFE2L1, AHI1, EHD4, RIOK2, HSPG2, DNMT3B, CERKL, USP6NL, XRCC2, ELOVL4, CCKAR, EIF4G2, MUC4, TLR3, NFIB, MAPK8IP1, FASLG, DERL2, MAT2A, DHDH, PGK1, NDRG2, STAC3, SLC25A12, RETN, EXOSC5, YTHDF1, FEN1, IRAK1, GLI3, PTPRN, GCG, EGFL7, PTEN, NDST1, GJB1, UBE2N, PSAP, ABL1, OPN1SW, SHC1, HPRT1, RNF4, TNR, MRAS, TGFB3, UROS, TRAF3IP2, MLH3, CHAT, GNGT2, PEX3, FANCE, PLXNA1, ITGB1BP1, SF3B1, DNMT3L, PLOD2, PPT1, GNAT1, GAS1, YWHAG, MNS1, TYROBP, NPHP1, TBXA2R, GRIN1, HBEGF, CXCL10, SOX15, ZMPSTE24, NTSR1, TERF1, HBE1, RTEL1, PRRG4, AIF1, VPS13B, TWIST1, RTN4, STAT2, HOXB9, ERCC1, PLA2G4C, COL11A1, ERCC6, DVL1, IKBKE, DUT, PIK3R1, IL6, TUBGCP2, EGR3, MRPS18B, NODAL, MAP3K5, HTR1E, HSD17B8, DCX, TRIP13, SPAM1, PRRT1, TIMP2, POMGNT1, TRPM4, PPP1R3F, PDGFRL, ZNF207, DNAJC8, DYNLRB2, COL4A1, STAT3, PLAC8, SMG7, HOXA2, ATP7A, OTUD7A, AP3D1, USP10, KIFAP3, PRSS12, UBC, PSME1, SPC25, CFTR, PORCN, ANTXR1, CBLL1, LITAF, MAP2K2, NFKB1, ABCC9, NFIX, SHOC2, PIGA, HMGCL, BCL2L1, ENTPD7, PHKG1, TNNI3, TRIM34, RPL13A, RAD51, GATA3, PRSS3, GM2A, CABP2, EVC2, COPS4, BAX, UBR2, TMEM70, NEK1, GPS1, PROS1, HDAC2, NEB, TCF20, WRN, MBTPS2, IGLL1, FAM50A, ZFP36, PTGES2, EIF4E, KCNN3, PCCA, AURKA, PDGFRB, HMGB2, ENPP7, COG4, F5, CFAP418, P2RX1, DDHD2, TRPV6, SGCA, PRKCH, THOC2, OR4D11, SLC35A3, BMPR2, MOGAT2, PTPRE, SIN3A, NSD1, COX6B1, HOXD9, PTPRC, TBK1, RAD21, TRIO, CLASP2, CDKN2B, PEX16, SOX4, CHST3, ASPM, RPL10, PDPK1, HLA-G, HLA-DRB3, LETM1, OGDH, DLD, CDH2, SAMD9, GCNT2, SARS2, RAPSN, AXIN1, FXR1, RUNX2, PPP3CB, PDLIM1, ISLR2, MBNL1, SLC19A1, RPLP2, SYT11, DPF2, SARM1, RPGR, PDSS1, NOG, CCDC8, SLIT2, SYTL4, HRAS, PMM2, C12orf57, RAB11A, CD74, ERH, EPHB3, PDYN, CHMP4A, MFN2, RASA3, NDE1, PARD6A, UQCRH, ETV5, TASP1, PIGT, CLPB, SNX12, CD55, MYO5A, NUP85, MMP9, GTF2IRD1, TTC7A, TSC2, ELN, RNF8, TINF2, ZMYND8, SLC26A2, CAMK1, PRMT8, ADAMTS13, SLFN11, TGFB1, RP9, PIGY, MRPL34, DNMT3A, POLR3A, CHTF18, ATM, CD1A, PEX26, PLSCR4, MVD, S100A1, PIK3CG, RBBP4, SMARCE1, CCR2, AMACR, DAXX, LIMA1, ATP2A3, NDUFS5, FLCN, PLA2G6, TBC1D7, FES, VPS25, MYO1C, GAPVD1, THADA, CALR, NAGLU, ITGAM, ODC1, AXIN2, SASH1, MKKS, PGM2, PECR, NDUFS4, SDHB, TRIM8, KYNU, CD36, CRB1, XPNPEP3, BSND, THBS4, FURIN, KLF13, VPS18, TNFAIP3, NCOR1, PIGN, LLGL1, ADAMTS15, NUP88, GHRL, CAV3, IAPP, NAGS, TTYH3, WASL, SOAT1, FBXL4, SERPING1, RPS14, SPEN, IQSEC2, WNK2, FKBP14, HLA-E, IL1R1, ACAD10, TRIM28, FCGR3A, ANXA8, NME1, SLC9A3, HPN, ITGB4, COL2A1, CD200, CEP290, CCNT1, TAF1, USP7, COL1A2, KCNH3, TRAF6, DDX3X, RPL17, TMEM106B, AAK1, LIG3, PDK3, MAX, UMOD, DCTN1, ADAM17, MAP1A, ZAP70, FOXK2, TGFBR3, FAT4, PLEKHO1, CLDN3, OXTR, GPR101, ANAPC1, CDC27, BMPR1A, GLB1, GPX1, ATP2B4, MDM4, MS4A1, PPARD, RTTN, TRAF2, NLK, ADRB3, ATF3, TNF, TNFRSF13B, FABP5, NEIL2, GLS2, SCN9A, UFC1, PRPF38B, ACTN1, CTLA4, PHF6, DERA, BRCA2, CD28, ARF1, GDF15, DISC1, SPTBN2, ST3GAL2, ALS2, ALOX5, TTLL9, NCF1, SLC2A9, DEFA1, FOXC2, TPR, ZFX, LIMK1, ZSWIM4, TSPAN13, EDNRB, CAMK2D, SH3BP4, GRIK5, SETDB2, TREX1, NDUFS2, SDC1, PSMD5, KISS1R, HTR2C, PCYT1A, RGMA, CHFR, MEA1, SDCCAG8, CNBP, CLCN7, GAA, BBS9, DGCR8, MCM8, HLA-DQB2, GIMAP7, JAK2, PLCG1, CCNH, EIF4E2, NGLY1, ABCA3, NR0B1, NDFIP1, RERE, CD244, HSD17B4, DKC1, SLC39A4, FGF19, WBP2, GP1BB, POLK, IGF1, PROK2, CDK5R1, C4A, BAD, NPPC, TBL2, RPL15, AAAS, DYNLL1, VWF, RAP1B, SEMA4G, MTHFD1, ENTPD4, ITGA5, FTSJ1, NPM1, GAB1, PAK6, SLC25A4, BCL2, NOTCH1, QNG1, ZNF683, ZNF205, GNG3, UBE2A, PUS7, GAS6, TAF2, IDUA, SLC27A6, NRCAM, LRP5, NGDN, TESK1, RGS12, TNFRSF1A, CDC42EP4, TCF4, CASP10, GEMIN4, YWHAE, EIF2AK3, PKLR, PSMA7, PAX2, EXT1, TUBA8, GDF9, TCN1, GNB3, FBXO7, CDKN2C, STOX1, RAB26, ANXA1, P2RY1, SEMA4C, CIB2, APOL2, SLC38A1, ERCC3, KEL, UBE3A, HTR2A, SPTLC1, E2F1, LIG4, POU2AF1, VANGL1, MPL, LPL, SFTPB, RBBP7, CD209, FBN1, UBE2L3, PMP22, PPP1R10, RBM8A, EPHB1, ANAPC2, ACADVL, TBCD, EMP2, CCL14, EPHX2, CHRAC1, GFPT1, TNP1, PTDSS1, PEA15, PRKACB, CCL3L3, ATP2A1, CLEC4G, PRKACA, SDHC, ABLIM3, IFNA10, SIRT3, DHFR, ZDHHC9, DNAJB6, ALOX15, TFAP2A, HYLS1, SLC40A1, TCF7, PSMA2, PKMYT1, IL5, CYP26B1, GALNT2, IL15, CYP2C8, PHIP, LDHC, GPD1L, NEK2, CNOT12, C1QBP, PSMB10, PDGFRA, EPB41L2, CD83, RPS24, PRKCD, NEUROG1, NDUFB10, LMAN1, OSBP, IL7R, KHK, TNNC2, PRMT2, ANGPT1, SLC39A13, TK2, NPAS2, DDX6, FOXF2, NQO1, RPS27A, SQSTM1, NGFR, MTA2, HMGA1, NRK, NF1, IGFBP2, IL27, PSMD10, SPRED3, HBB, AP3B1, DNAJA1, NCSTN, ANKRD11, RPL11, COL5A1, CDC5L, SRP54, SORL1, CENPH, PRKAA1, DNAJB13, RPS28, PRKRA, POLR1C, NR4A2, GBE1, FOXE3, ACSL3, EGFR, PRRT2, USP13, MCPH1, FHL1, STT3A, SLC38A4, TP53, CDC25A, L2HGDH, SNX19, CANT1, MAP2K1, NFYC, RNF152, PSMC5, ASF1B, SUCLG1, FOLR1, DRD5, LMBR1, MDK, LSM2, PARP9, TBPL1, ADIPOQ, FADD, FOXH1, TNFRSF10B, GRIA2, CTNNAL1, NHERF1, LCOR, HINT1, PMS2, MICB, LAG3, GATA4, CLDN18, EYA4, TBC1D20, PIK3C2B, MYOD1, SDC3, SDHA, NOS3, DPM3, HLA-DMB, TNFRSF13C, SENP6, MVK, RGMB, BGN, CYFIP1, BCL9L, FIGNL1, PDGFB, ISL1, KCNB1, SPATA7, TIPE2, HSD3B7, ATP1B1, SLC7A1, SLC39A8, COQ6, RELN, MAPK1, ELK1, GP1BA, TBC1D4, PPP1CA, PSEN1, ST14, PICK1, PRDM14, RIPK1, PSMB5, BBS2, DYM, ITGA6, DYNC1I2, HSPA8, GPAA1, CNOT8, RUSC1, RFWD3, PSMB9, SCT, DOCK8, GPC3, SCO1, KLRD1

Column: 12920_2022_1306_MOESM3_ESM.xlsx-GO_gene_sets_used_in_the_GSEA-Unnamed_79
Caption: Additional file 3. GO and KEGG gene sets used in the GSEA
Genes (1627): CRADD, PDGFRB, ARG1, SLC6A11, PCOLCE, ZBTB20, SETD1A, CEP290, MYO1E, SNX12, TBK1, TLR3, TLR4, HERC2, SNX19, DLL1, PTEN, ALDH6A1, GLUD1, ALCAM, CDC34, NFIX, LY6G6D, EXT1, FNBP1L, PEX12, RHBDL3, APOL5, GREM1, RELA, ARG2, RET, CD34, VAPA, TNPO2, RSAD2, STX17, DNAAF11, CDC6, HLA-A, NSL1, RYR1, IK, PSEN1, IFIH1, LGR5, MAP3K7, CHRM3, MAP3K3, MPZ, ITGB3, CD80, DPM2, RFXAP, PSMB1, SH3TC2, ACE2, CDADC1, SPHK2, EML3, MRPL12, ERCC6, MAFB, RPL18, SLC29A1, COX10, RAB21, MIF, DKK3, NDFIP1, MBD4, FAM20C, ABHD12, PYGO2, SNCA, TNR, GAS1, IL6ST, LRRC8A, BRMS1L, NDP, CFH, SIX4, NRAS, SUMO1, CLCNKA, CCNF, MKRN3, RNF13, SCO1, HPRT1, NUP155, ETF1, KCND1, FANCE, CACNG5, TRIM21, NGLY1, SRC, ITPKA, GRPEL1, SLC10A3, EIF2B4, HYCC1, MAPT, STX8, FANCD2, UBE2B, PLK4, IL23A, HECW2, KCNJ10, UBE3A, MYF5, ARL2, RPL26, INSIG1, RPS16, CKLF, SLC12A5, ME1, PIGB, MRPL42, TBL2, NNT, COL22A1, RTN4, CSF1R, CCNB1IP1, CD86, GATA3, EGLN1, NKX2-6, VAMP1, CPLX1, ALX3, MVK, PDE4A, SMARCA2, SLC8A2, PTPN6, TUBB3, SCNN1B, REST, PACSIN1, PTK2B, KIF5C, CEP152, HSD3B7, NR4A2, RNF149, NKX3-1, GLB1L, RFWD3, PANK2, NR0B1, CASP3, BTC, GRIPAP1, POMC, SREBF2, NXN, PML, UBA52, SEMA3A, GOLGA4, TNNT2, IGBP1, EPS15, SMARCA4, ADRA2C, NF2, DYM, DERL2, PPP5C, OTX2, MDFIC, KHK, ERBB4, SLC35B2, DRD4, CALU, CYP27A1, ACOT9, GNG5, POMGNT1, LEMD2, SPINT1, ACO1, LEPR, PQBP1, DNAJC5, BRD2, STYX, CDH2, PAK3, TRIM46, KIAA0586, MYOG, FBN1, PIK3R1, SLC34A3, IFNA13, HAVCR2, PDK2, CPEB3, CPEB4, PBX1, NFYA, IRAK1, FLI1, UQCRFS1, LMOD1, CLCN7, PDE8B, UBE2V2, IFT140, SLC6A15, ELOVL1, ENDOG, CIITA, TRIM65, SSTR3, SLC39A4, ECHDC2, FOSL2, TFAP2A, GNGT1, FADD, BICD1, AXIN2, BCL2L12, PIK3CG, PRKCG, SCARB1, IDI1, IL1B, GNPAT, OTUB1, GAP43, KRTAP23-1, RAB14, PRKAG2, HRAS, SNX6, UNC13D, SIRT2, IL18, LCK, CD1C, STK33, PSAP, TGFBR1, RILP, PIK3CA, GPD1L, DIP2B, DDB2, GNAS, MAP2K1, TNFSF15, PTK2, FYN, CHD4, PPT1, GPC6, ABCC1, KIF3B, DHCR24, KIF9, PSMD10, OGT, WAS, PTPN23, SMURF1, MARK2, OR12D2, OR4D1, CLDN19, LBR, IAPP, SLC7A7, BLM, ATP6V1A, SNIP1, PCYT1A, ADIPOQ, PIGG, SNAP25, TLR8, SLC4A7, HGS, ASCL1, IMPDH1, GBF1, SLC12A2, TFB1M, ARFIP1, EHD3, UBE2V1, SLC25A12, GNB3, MICAL2, HDAC4, WNT10B, PAM, CLDN7, MCTP2, CD151, RAD51, ASAH1, NTNG1, DHX37, NASP, FOXC1, WAC, B3GNT6, PIGL, ELN, MSH2, ID2, MCC, VEGFA, UBTF, DPH3, ADAMTSL2, DDX5, RASSF2, PIGQ, ZNF408, FZD5, NFE2L2, NONO, PIGS, FOSL1, DYNLRB1, RPS7, TRPV4, LMOD3, SFRP1, CYP20A1, FGF20, DNMT3A, FBXO31, SERBP1, PTPRC, RPL12, DKC1, PSMC6, BCAS3, CLSTN1, SIRT3, RHOA, RAB11B, EBP, MAP1B, ASH2L, CD36, IL4, MT1G, FGF18, USP22, DOCK7, SIRT1, EDNRB, SESN2, FURIN, ACSL4, ODF2, RBM22, ARF1, TLK2, IL1R2, COQ9, NHERF4, MAPK3, BNIP3, FBXO44, CDKN1C, BDKRB1, ACP5, E2F1, ZDHHC5, STMN1, PTPN11, MRAS, ASXL1, GLA, G6PD, INPP4B, IGF2R, C4A, TNFRSF4, SLC20A1, HDAC1, ABCA1, SORCS3, ACSS1, PSMD2, PDGFA, SMYD2, SLC10A7, RAD1, SREBF1, NPPA, SLC25A22, JAK2, ATP1A3, ECHS1, CORO1A, BIRC5, ACTB, KCNK9, IDH2, MAGEL2, HBD, PIK3C3, CC2D1A, SEMA3E, AIFM1, P2RX7, MAP2K3, GATA2, ANKRD13D, MRPL45, GFM1, TSPAN6, EEF2K, MPP1, RGN, ABCD1, PHACTR4, DNAJB13, CACNB3, PRNP, ATP8A2, ADAMTS16, ALDH18A1, PECAM1, NRP1, GPR35, CALM1, IFNGR1, CD81, SRP68, HIF1A, LRRN1, LIPT1, LRP1, KIF5B, PPP1R9A, MYO1C, PCSK9, METRNL, MRPL32, AP1G1, F7, CAB39, VPS18, CDC25C, CAMK2D, YY1, PEX13, MCL1, TACR1, FOLR2, ACOX2, SLC1A3, HOXC4, HSF1, TBX3, HLA-DRA, KIF1B, FANK1, CCND1, CCL16, BBS7, USP14, TPP2, HSPA1B, PSMB5, STX11, PRKD2, PEX14, NANOS3, ADAM21, TP53, CES2, AKT1, STIM1, IRF8, FIS1, ENG, RBBP8, CEP72, WDR73, RAPGEF1, XPA, RP9, CDH15, NRG1, CLEC2D, POMZP3, PKD2L1, TREM2, TLN1, PDE4B, ATM, NPHP4, RAD51C, ATF6, SLC12A9, IQSEC2, IL12A, CORO1C, PPP1R3E, PRKAB1, PMM2, OR52L1, THRA, PSMB8, LATS2, BAG5, THBS1, NTNG2, TERT, ZDHHC9, CCR2, SERPINE1, ARX, SMC3, SRP54, GNG2, MAD2L1, IGFBP1, MAP2K2, PALLD, HTR6, TTN, ELK4, TNF, PIK3R2, CCM2, ELOVL3, MYH3, TRAF6, SYT17, TXNRD1, ST3GAL4, SMAD7, RFC3, ITGB2, OSBPL3, CAV3, POLR1C, CAMTA1, ANKRD6, PTPN2, MUSK, TARDBP, EPAS1, POMT1, SPOP, ALPL, BLK, MYADM, SRPK1, MAPK15, ZP3, DYNC2H1, TRPC6, TCP1, PCNA, ANAPC1, INPP1, EVC, POLA2, NCBP1, GGT1, ACVR1, ATF1, WFS1, EXT2, TYSND1, DCHS1, HHEX, F9, RPL30, ICA1, FCGR2B, PLOD3, POLD1, EDN1, FCN2, MTM1, MKKS, PRKCD, NTN1, NEXN, FLOT2, ALMS1, MGMT, GABRA6, MAP4K2, GNL3, SPTA1, MRPL14, ATP6V1B2, DNAH1, CDC27, CYP26A1, CDC25B, PPP3CB, RHOBTB2, PTPRS, AMACR, TNNI2, PDLIM7, PEX3, SDHB, NEK9, USP2, LRP8, ZNF16, BIN2, CCDC47, LATS1, PSMA1, POLR1D, KLHL22, AMHR2, PJA2, COL8A2, YWHAE, MAPK8IP2, RECQL5, JPH3, EPC2, SYT11, PRKACA, ALG14, IKBKB, ALKBH4, TPD52L1, CXCL10, B3GAT3, TRIP13, COL13A1, LYAR, LIN7A, FCER1G, GBE1, CHRNG, BCORL1, GAPDH, DDI1, RPS2, COG7, OFD1, MEGF8, UBE2L6, RFXANK, PLA2G4D, RGPD1, SIM1, S100A1, EFNA5, GPC4, RPL39, OXER1, NBN, NTRK2, CTBP1, SFTPB, CPT2, HAAO, RNF135, RIF1, CBX2, HMGB1, SQSTM1, MCFD2, SGSH, IMPA1, PIGY, ESRRB, LMNA, DNAL1, COMT, TERF2, ARF6, LRP5, FYCO1, EPOR, CCDC66, ANXA8, MMP2, NR3C1, GHRL, MAPK7, POLDIP3, POLG2, TAP2, DYRK1A, VHL, TRPS1, TBCD, AHI1, PLA2G7, HINT1, PLD3, VCPIP1, KIF5A, RP2, BMP2, NEK2, CYFIP1, TIFAB, ARHGAP25, PATZ1, HBG1, ST3GAL5, U2AF1, CYP2U1, KCNN3, OR8D1, C12orf57, IGF1, FANCA, PALM, SLC11A1, WDR35, ATP13A2, MED25, CCNB1, LIMK2, SHH, PABPC1, PLEKHA3, DNM2, RCSD1, COL6A2, PLA2G2E, HLA-B, F2RL1, B4GALT5, FLNA, ZFYVE26, GABRB3, LMAN1, LDLRAP1, AXIN1, AHCY, HYLS1, RBM8A, APEX1, TOR1AIP1, PSME1, NMD3, ASPSCR1, DVL2, EIF2S3, C1QBP, PROK2, TNFRSF10A, MRPL51, HSP90AA1, KPNA4, DOCK8, HSP90AB1, HBE1, NGDN, PEX6, NCOR2, FABP1, RAB12, KGD4, KCNB1, MCEE, POLR2D, WT1, ADAR, IRF2BP2, STAR, MRPS12, FAM111A, ID3, MKRN1, RPL3, SOX4, SKIC2, HLA-DQB2, FGR, KLKB1, RIGI, P2RY1, MIS12, UBE2A, P2RX4, PTPRN2, INS, EFNB2, DNASE1L3, PSMB3, PSMC3IP, NLGN1, DPEP2, PSME4, PRKAG1, TGFB3, RBM3, PDZK1, COL2A1, NDUFS5, NPY2R, SYK, PYCR1, TBCCD1, ATP6AP1, IL10, MAPK1, TRIO, SELPLG, TNRC6C, RLBP1, SLC7A1, PCK2, DTWD2, TGM1, AACS, SLC35A2, ALG8, CYB5R3, PLAC8, CTR9, C3, CCNT2, PDK3, YWHAG, MAB21L1, PRPF3, ETV6, CASP10, ISG15, SDC1, UCP3, MCOLN1, GBA1, SKAP1, VRK1, VIL1, ATR, CXCL12, CD40LG, SCFD2, EEF1A2, COL5A1, IL10RA, SETD3, ANKFY1, ZIC2, COL7A1, PPP1R3D, FGF1, BTG2, DDX1, HADHB, JUN, LRRK2, PABPN1, SMARCC2, NOVA2, TGFBI, FUT6, VAMP8, MLYCD, RNF138, ENPP1, CRKL, CRX, FZD6, DGAT1, TRRAP, POLA1, GDAP1, PRKCQ, UPF3B, CDC16, MED12, STAC2, CAMK1, SNX14, PEX16, HYAL2, SEMA4A, PFKFB2, BBS2, RELN, VGLL4, KCNQ1, COL6A3, RAF1, HOXD13, GLDC, PSMB10, GBX2, CNOT1, CEACAM6, SLC10A2, NPR1, ACADS, GABRA5, ANK3, TINAG, PDE9A, EXOC8, RPS15, PLA2G3, GTPBP3, SUCLA2, SIGIRR, ABCA7, POLH, MCM8, STXBP1, SCP2, OASL, SHCBP1, SLC41A1, RAB3A, TNFRSF1B, NFASC, KLRC1, PHGDH, ERBB3, RPL11, SLC30A10, FARP2, SYF2, CCT5, DAG1, RPS19, PPP2R5C, SOD2, SCN1B, SULT1A1, RPL29, MINPP1, BRCA2, PHKA1, ANGPT1, BCL2, NLRP1, FUT8, PLA2G6, TRPC5, VILL, MTSS1, PDHX, HLA-DPA1, ECEL1, CHST11, DUSP8, SKIL, CHST2, CD63, PLAGL1, STX12, POGZ, ADIPOR1, CCDC62, CYP11B2, VAC14, SEMA3B, EVX1, IL4R, ATP2B1, IMPA2, STK11, LMX1B, ACTN2, CENPF, NUMA1, LYN, CYBA, AAAS, DENND1A, SMPD3, DHCR7, SLC13A5, FTO, ITCH, GRIA3, MLH3, TBC1D20, ARSA, SCT, ERF, RPS10, NLRP3, MYO5A, ZBTB1, SETX, AKR1C3, EPHB2, SHMT2, TREX1, PSME2, SMARCAL1, SOD1, ABL1, SNRPN, HTR3A, DYNC1I2, GRIN1, SNX10, DOLPP1, PPARG, CHD7, ERCC3, SLC25A5, TWIST1, ATP6V0C, DDX49, IFT81, CP, DEGS1, GUSB, PI4K2B, PAK2, PAK1, LRP12, TRH, IL21R, MKS1, YWHAH, CACNA2D4, RERE, ATP6V1H, AKR1D1, LCN2, TRIM68, RND1, AGL, GATA4, AQP1, ALDH3A2, ITPR1, SKI, UBE2J1, ARID3A, KRT17, DMPK, CDK6, LMTK2, CXCR3, RPL35A, IFNG, DNASE1L1, DERL3, GDI1, FGF3, SEMA5A, NPHP3, TTC12, SHOC2, USP8, NDUFA9, RBM10, ITGA4, GNA11, RTEL1, PHPT1, VWF, CD8A, TYMS, HSPA1A, PRDX1, UBE3B, IPMK, KRIT1, RPL17, DAXX, DDHD1, BUB1B, IL18R1, PLA2G10, STOM, GPR27, PKP2, PLXNA3, CXCL3, MYOD1, SPTBN1, COCH, SMS, ODC1, TM7SF3, AGTR2, RPS25, AKR1B1, TP53BP1, SATB2, PISD, KLF7, FANCG, COG1, SLC8A1, HMGA1, ZBTB7A, BMP7, BAIAP2L2, CYP2C18, EIF4ENIF1, RAP1B, PSMC3, IMPG2, TMEM14A, MFAP5, TMED3, PPIA, EIF2AK3, TAL1, LAMP2, WNT7B, ANAPC4, PUM2, BMP6, SCN5A, RGS13, ANKRD26, RAB11FIP2, BAZ1B, EIF4EBP1, CDT1, SMO, FER, RPS20, SLC1A2, SOS1, PTRH2, GPC3, APOC1, SMPD1, GSK3A, SLC6A1, SMAD3, HK1, CIAPIN1, GRK1, DCC, MYO1D, CHST3, DICER1, HTR1D, CDA, ARHGEF10, CTSB, TYROBP, PCDH12, EXOSC3, TCN2, PRLR, DCTN5, CNTNAP4, PRDX2, GRIN2A, GATA1, ATXN3, CHRNA10, RGS2, EZH2, JMJD1C, XRCC2, EGFR, DPM3, RUNX1, KLF4, NCK2, IRAK4, EP300, HDAC10, PSMD11, TGFBR2, SET, ERCC8, ABCA2, GH2, TAF5L, PHF6, MEF2A, UCHL5, PICK1, HK2, TAOK2, RUNX2, KIT, MECP2, B2M, PON2, GADD45A, LTBP1, SPI1, CTTN, GCNT1, VAMP2, TRIM2, ASTE1, TMF1, DRD3, NDUFS8, MS4A1, SGCB, KLHL7, FOXC2, RELB, EGR2, AIP, HLA-G, GP1BB, STAG1, NF1, NFKB1, MITF, KRT6C, EIF2AK4, CHAT, GNG3, TSC1, ANXA2, CPS1, RPS15A, FANCC, MMP14, MYD88, WNT16, CSPP1, RUSC2, MOCS1, IGF1R, RPS6KB1, MTMR14, SLC2A3, GOSR2, GAS6, EPHA3, PHKG2, NDN, CYBB, BIRC2, ARHGDIA, RHBDD3, FBLN5, LY9, HS3ST3B1, AP1G2, RABEP2, TAP1, PMAIP1, SDHC, CYP2W1, ATF4, PSMD13, ADAM17, KRTAP1-5, ATP1B2, GABRD, ZFP36L2, HSPB1, EGR1, NUP214, PER1, TOR1A, EHMT1, ATXN2, PAX8, ZC3H14, KLHL9, DNAJC19, ATCAY, LEP, EIF2B5, MTHFR, FGF2, GDAP2, GBP1, POLG, ALPI, SLC4A11, SPTBN2, UXT, AUTS2, ERN1, GLRA1, AMBP, TRAF7, YRDC, DVL3, P2RX1, LRSAM1, FOXJ1, RUFY3, DEFB103A, VWCE, ZBED1, AATF, CNOT6, TOP2B, MYLK, ATAD3C, LGALS9, BCS1L, COL4A1, GANAB, KLRC2, PTAFR, DNM3, USP28, ABCC6, HCRTR2, EDARADD, MTR, ATP7A, PTPRA, OBSL1, RC3H1, FOXP3, OR1J2, RNF8, BBS4, SOX8, CD33, CYBRD1, PCSK1N, FZD2, NCF2, CPNE5, MAK, RPL27, EPHA1, ACSS2, NXT2, PIGT, VANGL1, LEPROT, PIM1, SCTR, REV1, SLC44A1, PPBP, PIGV, DNAJC13, MASP1, PDE6G, E2F4, F2RL3, ATP10A, SRY, CCDC8, SLC2A5, DGCR8, DBNL, ROCK1, CYP26B1, PLXND1, ATG5, NPR2, ACBD5, ATF7IP, MARVELD3, BICD2, USP9X, POLR3A, LACRT, RAD21, TSC2, CDC73, NUP88, PSMA3, LTA, CXCL9, IL21, CDKL3, GABRG2, BCOR, GRM2, FASLG, DYNC2LI1, ARRB2, COG5, KLHL3, HCFC1, NDUFB11, EXTL3, BSG, KRT15, SLC18A2, PUS1, SMARCE1, RCHY1, TPM1, GOT2, NCOR1, CBL, NCF1, SCRIB, PAX7, PORCN, RBPJ, CD74, GLI1, IFT172, TBP, SF1, RBBP7, GPS2, CLIC6, GNB1, GMCL1, CLDN16, HPX, MESP2, WRN, GSTO1, LIG4, FTL, ANG, MAP3K1, CBR1, MYO18A, PLCB1, FBXW7, SLC6A18, CAV1, OPN5, LIMK1, RBM28, LTA4H, NIN, NUDT9, TUBGCP2, SCN3A, KISS1R, INSC, EVC2, RRM2B, MRPS15, TRIM37, POMT2, TBX6, KCNJ5, SACS, CUL4B, MANBA, MPV17, TDRD7, NOTCH1, COASY, DEFA4, DENND3, FNTA, LDLR, BRAF, MMP9, FLRT2, AURKA, NOG, HELLS, ADAMTS10, PSMD5, ERLIN2, CACNA1A, COBL, EPS8L1, WNK1, ITGAX, CCBE1, FZD7, FAT4, ALDH5A1, LFNG, PTCD1, UBE2N, MALT1, ANAPC2, FCGRT, MPL, TRIP12, TUBB2B, TECTA, SSR1, LXN, LAT, GMNN, PRPS1L1, TGFBR3, LARS2, ST8SIA6, TGFB1, NUP62, FRMD4A, DUSP3, SLC39A8, RARRES2, KRT26, RAB20, PCCA, CFI, EPM2A, PIK3R4, ZNF81, PNPLA4, GRIK5, WIPI1, NUP54, PTCH2, NUP43, INPPL1, KRAS, SLC43A1, SNTA1, PPP3CA, CALM3, NIPBL, HESX1, TLR9, CD28, PPARD, STK36, PSMC1, ELOVL6, IDUA, EPB41, LHX1, GCDH, PSMB9, FSD1, FUCA2, XRCC3, TARBP2, SH3BP1, DMAP1, SLC4A1, SYNE1, EEF1A1, ALDH1A1, MADD, NSUN3, FGFR3, ACRBP, APOA1, STAT3, S100A8, CDK5RAP2, ST14, SLC35D3, AZU1, WDR4, PPP2R2A, PLCG2, TCOF1, SULT1A3, KCNIP2, NOTCH2, PRMT1, HLA-E, C9orf72, RHOQ, HTR3D, CAD, ARL5B, CRIPT, SYAP1, PLP1, FBXO5, NDUFAF1, GCNT2, MEN1, CHRNB1, GABARAPL1, STEAP3, DOCK10, PPP1CC, RPS27L, MUC1, INSR, SMYD3, KDR, PTN, TRPV1, PRKAR1A, ITPKC, ADA, SCNN1A, PRKCI, IQCB1, TBCE, WNT7A, KCNS2, LIX1, PSMD7, MICAL1, CALR, RETN, STAT1, PTGES2, CBFA2T3, RRAS, RNPC3, NDUFS2, TRPM4, RPS27, APOA2, HLA-DRB1, E4F1, GRIK2, IL6, MGST1, BSCL2, SLC30A8, SP1, PSMB6, MIXL1, CTCF, SRD5A1, SPRY4, PGM1
